Gene lists read by software from the paper's tables and supplementary files (Rummagene). Names were converted to human gene symbols, whatever the organism studied; row order is not kept.

Genes (39): ADRB3, ATP10A, AXIN1, CCSAP, COL7A1, CXCR2, CYP1B1, DNAJB6, DOK1, EMX2, FYTTD1, FZD10, FZD2, GNAS, GNG4, H2BC9, H3C7, HOXC12, INSM2, KHDRBS2, LEMD3, LOXL3, NKAIN4, NPY, OLIG3, PHF21B, PLAC8, RUBCN, SOSTDC1, TESMIN, TRIM58, UBB, ZFP2, ZNF160, ZNF347, ZNF415, ZNF71, ZSCAN1, ZSCAN5A
Column: 12885_2021_7807_MOESM10_ESM.xlsx-Sheet1-AC006116_21
Caption: of the genes that make up the pathway revealed that the genes GNAS, FZD2, FZD**10**  Additional file 10. Genome annotations of the 41 cluster-specific methylation sites

Paper: PMC7825161
